Paper: PMC11149092
Gene lists read by software from the paper's tables and supplementary files (Rummagene). Names were converted to human gene symbols, whatever the organism studied; row order is not kept.

Column: mrr-3-2-18.nxml-Table_1-Gene
Genes (7): CCL20 HDAC3 LBP MUC2 MUC5B OCLN TJP1
